Paper: PMC9206748
Source: Rummagene, which extracts columns of genes from supplementary tables. Genes are given as human symbols even where the study used another organism, and not in the table's order.

Column: 13007_2022_Article_917.nxml--Strain
Caption: The agronomic data of the transgenic lines are shown in Table **1**  Agronomic traits of transgenic rice and wild-type riceK1K2K3K4K5K6K7K8K9K10K11K12K13K14K15K16K17K18K19K20WT
Genes (14): KRT1 KRT10 KRT14 KRT15 KRT16 KRT17 KRT18 KRT19 KRT20 KRT3 KRT4 KRT5 KRT7 KRT9
